Paper: PMC6562626
Gene lists read by software from the paper's tables and supplementary files (Rummagene). Names were converted to human gene symbols, whatever the organism studied; row order is not kept.

Column: cancers-11-00628.nxml--Marker
Caption: co-stimulatory or co-inhibitory molecules regulating tumor evasion from immunosurveillance have been studied in BC (**Table 5**)  Overview of immune-related markers’ characteristics including origin of expression and their role in anti-tumor immunityLAG-3TIM-3VISTATIGITGITRB7-H3ICOS4-1BBCD27OX40BTLAA2aRCD73CD39CCR2CD47CD40CD94/NKG2ANKG2DIDO
Genes (16): ADORA2A BTLA CCR2 CD27 CD276 CD40 CD47 ENTPD1 ICOS IDO1 KLRK1 NT5E TIGIT TNFRSF18 TNFRSF4 VSIR
